Paper: PMC7528292
Gene lists read by software from the paper's tables and supplementary files (Rummagene). Names were converted to human gene symbols, whatever the organism studied; row order is not kept.

Column: 40104_2020_Article_503.nxml--Candidate_gene_symbol
Caption: The database currently has information on 56 markers associated with heifer pregnancy rate (Table **1**)  Quantitative trait loci present in the Animal QTL Database associated with beef heifer pregnancyaAPPNaPPP3CAPAPPAXKR4FABP4ESRRGPAPPA2SETD3ARHGEF3JY-1
Genes (9): APP, ARHGEF3, ESRRG, FABP4, PAPPA, PAPPA2, PPP3CA, SETD3, XKR4
